Paper: PMC11185754 (part 4 of 5)
Gene lists read by software from the paper's tables and supplementary files (Rummagene). Names were converted to human gene symbols, whatever the organism studied; row order is not kept.

Column: media-1.xlsx-9_Huh7_Batch_TriacsinC-GeneID
Genes (1030): AAAS, AARS1, AASDHPPT, ABCB7, ABCF1, ABHD17B, ABHD4, ABHD5, ACAA1, ACAA2, ACACB, ACAD10, ACAD11, ACAD8, ACAD9, ACADL, ACADM, ACADS, ACADSB, ACADVL, ACAT1, ACAT2, ACHE, ACLY, ACOT1, ACOT11, ACOT12, ACOT13, ACOT2, ACOT4, ACOT6, ACOT7, ACOT8, ACOT9, ACOX1, ACOX2, ACOX3, ACOXL, ACP6, ACSBG1, ACSBG2, ACSF2, ACSF3, ACSL1, ACSL3, ACSL4, ACSL5, ACSL6, ACSM1, ACSM2A, ACSM2B, ACSM3, ACSM4, ACSM5, ACSS1, ACSS2, ACSS3, ACTG1, ACTR1A, ADAM30, ADIG, AGBL2, AGK, AGPAT1, AGPAT2, AGPAT3, AGPAT4, AGPAT5, AHCY, AIFM2, AKAP1, AKT3, ALB, ALDH3B2, ALDOA, ALG10, ALG5, ALG8, ALOX15, ANKRD13D, ANXA1, ANXA11, ANXA2, ANXA2R, ANXA7, AP3M2, APAF1, APOA1, APOA2, APOA4, APOA5, APOB, APOBR, APOC1, APOC2, APOC3, APOC4, APOE, APOF, APOH, APOL1, APOM, APOO, APOOL, AQP7, ARF1, ARF4, ARF5, ARFGAP1, ARFGEF2, ARHGAP15, ARHGAP21, ARHGEF25, ARIH2, ARL1, ARL4D, ARL8A, ARMC5, ARMH1, ARPC3, ASB4, ASPDH, ATG2A, ATG2B, ATP5F1B, ATP5F1C, ATP6V0C, ATP6V1B2, ATP6V1F, ATPAF2, AUP1, AURKB, B3GNT2, B4GALT7, BAD, BAG2, BAG5, BAX, BCAN, BCAP31, BCAS4, BEND3, BRD2, BRD4, BRIX1, BSCL2, BUB1B, C11orf96, C18orf21, C18orf32, C1RL, C7, CACFD1, CALM1, CALR, CAPZA3, CARNS1, CASP14, CASP8, CASQ1, CAV1, CAV2, CCDC32, CCDC42, CCT3, CCT4, CDAN1, CDC27, CDC42, CDC73, CDK14, CDK5RAP3, CDK7, CDS1, CEBPA, CEL, CEP97, CETP, CFL1, CHEK1, CHKA, CHKB, CHP1, CHPT1, CIDEA, CIDEB, CIDEC, CIP2A, CKAP4, CLCC1, CLCF1, CLDN11, CLEC6A, CLPTM1L, CMTR1, COASY, COL3A1, COPA, COPS3, COPS5, COQ3, COX18, COX5A, COX5B, COX6A1, COX7C, CPSF1, CPT1A, CPT1B, CPT1C, CPTP, CRACR2A, CREBBP, CSNK1A1, CSTB, CTAGE1, CTDNEP1, CTDP1, CTDSPL2, CTNNBL1, CUL5, CYB5R3, CYCS, CYP19A1, CYP51A1, DAD1, DAGLA, DAGLB, DBNDD2, DCAF1, DCTN6, DDB1, DDX39B, DDX49, DDX60L, DECR1, DECR2, DEFB131A, DEPDC5, DGAT1, DGAT2, DGKA, DGKB, DGKD, DGKE, DGKG, DGKH, DGKI, DGKQ, DGKZ, DHCR7, DHDDS, DHPS, DHRS1, DHRS3, DLST, DMAC1, DNAJC22, DNAJC9, DOK4, DOLPP1, DPP3, DRD4, DSP, DUSP3, DUSP7, DYNLT5, EBLN1, ECH1, ECHDC1, ECHDC2, ECHDC3, ECHS1, ECI1, ECI2, EDEM3, EEA1, EEF1A1, EFL1, EHD1, EHHADH, EIF2B1, EIF6, ELAVL1, ELMOD2, ELOB, ELOVL1, ELOVL2, ELOVL3, ELOVL4, ELOVL5, ELOVL6, ELOVL7, ELP1, ELP3, EMC3, ENTR1, EP300, EPHX4, EPS15, ETFA, ETFB, ETFDH, EXOC3, EXT1, F2RL1, FAAH, FABP1, FABP12, FABP2, FABP3, FABP4, FABP6, FABP7, FABP9, FADS1, FADS2, FADS3, FADS6, FAF2, FAM114A1, FAM177A1, FAR1, FAR2, FARS2, FARSA, FASN, FBXO16, FDFT1, FDPS, FDX1, FERMT2, FFAR1, FGF21, FIG4, FITM1, FITM2, FMO4, FNTB, FOLH1, FOXO1, FOXRED2, FRRS1, G0S2, GAL3ST3, GAPDH, GATD3, GDF9, GDPD1, GGA3, GIMAP2, GIMAP7, GJB2, GK, GK2, GK5, GNG3, GNL3L, GPAA1, GPAT2, GPAT3, GPAT4, GPN2, GPR22, GPSM2, GPX6, GREB1L, GSPT1, GTF2F2, GTPBP6, H1-10, H2BC1, H2BC4, H4C16, HACD2, HACD3, HADH, HARS2, HAUS4, HAUS8, HBG2, HCST, HDAC2, HIGD1C, HILPDA, HLCS, HMGCR, HMGCS1, HMGCS2, HP, HSD17B11, HSD17B12, HSD17B13, HSD17B4, HSD17B7, HSD3B7, HSDL1, HSP90AB1, HSPA14, HSPA4L, HSPA8, HTATIP2, ICOSLG, IFTAP, IL12RB2, IL17RA, IL23R, IL26, IL32, IL37, IL4R, ING2, INSIG2, INTS15, INTS4, INTS6, INTS6L, INTS8, INTS9, IRAK1, IRF2BP2, JMJD4, JOSD2, JSRP1, JUP, KANSL1, KAT2B, KAT5, KATNA1, KATNAL2, KCNA10, KCNK15, KDELR1, KDM2A, KIAA1328, KIF16B, KLHL25, KMT2D, KRT3, KRTAP13-3, LAS1L, LASP1, LCAT, LDAF1, LDAH, LDHA, LDLR, LIG3, LIPA, LIPC, LIPE, LIPF, LIPG, LIPH, LIPI, LIPJ, LIPK, LIPM, LIPN, LMLN, LORICRIN, LOXL1, LPCAT1, LPCAT2, LPCAT3, LPCAT4, LPIN1, LPIN2, LPIN3, LPL, LRFN3, LRFN4, LRRC19, LRRC28, LSM12, LSR, LSS, LYZ, MAD2L1, MAGEA4, MAGEC2, MAIP1, MAK16, MAP1B, MAPK1IP1L, MAPKAP1, MARCHF6, MARS2, MASTL, MAT2A, MATN1, MBOAT1, MBOAT2, MBOAT4, MBOAT7, MBTPS1, MBTPS2, MCAT, MECR, MED1, MED17, METTL17, METTL21A, METTL9, MFAP1, MFN1, MFN2, MGLL, MICAL2, MIEF1, MIS12, MIX23, MLX, MLXIP, MLYCD, MMUT, MOB4, MOGAT1, MOGAT2, MOGAT3, MPC1, MPC2, MRPL39, MRPL52, MRPL58, MRPS11, MSL1, MSL2, MT1A, MTERF1, MTF1, MTNAP1, MTPAP, MTRFR, MTTP, MVD, MVK, MYH1, MYL12A, NAA10, NAA15, NAA40, NAGS, NAPA, NBAS, NBPF3, NCBP1, NCEH1, NCKAP1, NDE1, NDN, NDST4, NDUFA6, NDUFAF7, NDUFB10, NDUFB6, NDUFC1, NDUFC2, NFATC2IP, NFKBID, NGB, NHP2, NLE1, NLRC5, NOA1, NOP58, NPC1, NPC1L1, NPC2, NPIPA8, NPIPA9, NRAS, NSDHL, NSUN4, NUP153, NUP155, NUP88, NUS1, OARD1, OLAH, OLFML3, OPA1, OR4A47, OSBP2, OSBPL5, OSBPL9, OXA1L, OXR1, OXSM, PARD3, PARD6B, PARVG, PC, PCCA, PCCB, PCDH17, PCDHA1, PCTP, PCYT1A, PCYT1B, PCYT2, PDK2, PDSS2, PECR, PEX13, PGAP3, PHB2, PIP5KL1, PITPNB, PKMYT1, PLA1A, PLA2G10, PLA2G12A, PLA2G12B, PLA2G15, PLA2G1B, PLA2G2A, PLA2G2C, PLA2G2D, PLA2G2E, PLA2G2F, PLA2G3, PLA2G4A, PLA2G4B, PLA2G4C, PLA2G4D, PLA2G4E, PLA2G4F, PLA2G5, PLA2G6, PLA2G7, PLAAT3, PLB1, PLCB1, PLCB2, PLCB3, PLCB4, PLCD1, PLCD3, PLCD4, PLCE1, PLCG1, PLCG2, PLCH1, PLCH2, PLCL1, PLCL2, PLCXD1, PLCXD2, PLCXD3, PLCZ1, PLD1, PLD2, PLD3, PLD4, PLD5, PLD6, PLIN1, PLIN2, PLIN3, PLIN4, PLIN5, PLK4, PLPPR5, PLTP, PMM2, PNLIPRP1, PNLIPRP3, PNO1, PNPLA1, PNPLA2, PNPLA3, PNPLA5, PNPLA7, PNPLA8, POLE2, POLG2, POLR1A, POLR1B, POLR1G, POLR2F, POLR2L, POLR3C, POP4, PPARA, PPARD, PPARG, PPID, PPIH, PPIL2, PPP6C, PPWD1, PRDM10, PRDX1, PRDX2, PRKCI, PRKDC, PROK2, PROKR2, PRPF19, PRR11, PRR14, PRR16, PSMA5, PSMA7, PSMB4, PSMB5, PSMC3IP, PSMC6, PSMD12, PSMD4, PSMD6, PSMD9, PTEN, PTGFRN, PTGS2, PTK6, PTPA, PTPN23, PWP2, RAB10, RAB11A, RAB11B, RAB12, RAB13, RAB14, RAB15, RAB18, RAB1A, RAB1B, RAB21, RAB27A, RAB2A, RAB2B, RAB32, RAB33B, RAB34, RAB39A, RAB3B, RAB3D, RAB3GAP1, RAB3GAP2, RAB43, RAB5A, RAB5B, RAB5C, RAB6A, RAB6B, RAB7A, RAB8A, RAB8B, RABL3, RAD23B, RALA, RAP1B, RAP1GAP2, RAP2C, RASGRP3, RBBP6, RBM39, RBM45, RBP1, RCC1, RDH10, RDH11, REPIN1, RHOA, RHOG, RHOJ, RICTOR, RIGI, RNF103, RNF217, RNF222, RPA2, RPL11, RPL15, RPL17, RPL18, RPL18A, RPL23A, RPL3, RPL31, RPL35, RPL35A, RPL37, RPL6, RPL8, RPL9, RPLP0, RPLP1, RPLP2, RPS13, RPS14, RPS25, RPS9, RPTOR, RRAD, RSAD2, RSL24D1, RTCB, SAMD9L, SARS1, SBSPON, SC5D, SCAP, SCCPDH, SCD, SCD5, SCP2, SDR16C5, SEC13, SEC22A, SELENOK, SELENOW, SERINC3, SET, SETD1A, SEZ6L2, SFN, SFPQ, SGF29, SGSM2, SH2D1A, SH3BGRL3, SHROOM1, SIGMAR1, SKP2, SLC16A13, SLC17A5, SLC22A15, SLC22A5, SLC22A9, SLC25A5, SLC27A1, SLC27A2, SLC27A3, SLC27A4, SLC27A5, SLC27A6, SLC30A9, SLC35B1, SLC38A11, SLC39A7, SLC39A9, SLC44A3, SLC4A8, SLC6A9, SLCO2A1, SLX4IP, SMU1, SNAP23, SNAP29, SNU13, SNX14, SOAT1, SOAT2, SOBP, SOCS2, SOX9, SP110, SPAG7, SPART, SPAST, SPC24, SPNS1, SPOUT1, SPP2, SPRR3, SQLE, SQSTM1, SREBF1, SRI, SRP72, SRSF7, SSB, SSTR4, STAM, STAP1, STAR, STARD10, STARD13, STARD3, STARD4, STARD5, STARD6, STARD7, STARD8, STARD9, STK38L, STX1A, STXBP3, SUPT16H, SUPT20H, SVOP, SYCP1, SYPL1, TACC1, TADA1, TAF1, TAF2, TAGLN2, TAS2R4, TBC1D15, TBC1D25, TBC1D5, TBCEL, TCP10L, TECR, TECRL, TF, THOC6, THSD7A, TIFA, TIMM8B, TJP2, TLCD4, TM7SF2, TMED10, TMED9, TMEM114, TMEM14B, TMEM164, TMEM259, TMEM263, TMEM39A, TMT1A, TMT1B, TMTC2, TNXB, TOMM22, TOMM7, TOPBP1, TPCN1, TPCN2, TPPP3, TPT1, TPX2, TRAF3IP3, TRAF6, TRAM1L1, TRAPPC3, TRAPPC8, TRIM17, TRIM21, TRIM49, TRIM73, TRIM74, TRIP12, TRIR, TSC2, TSNARE1, TSPAN1, TTF1, TTPAL, TUBA1B, TUBA1C, TUBB, TUBB4B, TUBG1, TXN, TXNDC16, TXNRD3, U2AF1, UBA1, UBA52, UBA6, UBAC2, UBALD2, UBE2B, UBE2D1, UBE2E1, UBE2G2, UBE2J2, UBE2L6, UBE2V1, UBL4B, UBL5, UBR2, UBR4, UBXN4, UGT1A1, UGT2B11, UGT3A1, UNC93B1, UQCC3, UQCRB, UQCRQ, USP13, USP15, USP31, USP33, USP8, UTP15, UXT, VANGL2, VARS1, VAT1, VAT1L, VCP, VEZT, VIM, VPS11, VPS13C, VPS25, VPS54, VWA2, WAPL, WASHC3, WBP11, WDR43, WDR74, WDR75, WDR82, WIPI2, WWOX, XBP1, XPNPEP3, YAP1, YKT6, YWHAQ, YWHAZ, ZC3HAV1, ZC3HAV1L, ZDHHC13, ZFYVE1, ZMYND19, ZNG1C, ZNHIT1, ZW10

Column: media-1.xlsx-9_Huh7_Batch_TriacsinC-Symbol
Genes (1023): AAAS, AARS1, AASDHPPT, ABCB7, ABCF1, ABHD17B, ABHD4, ABHD5, ACAA1, ACAA2, ACACA, ACACB, ACAD10, ACAD11, ACAD8, ACAD9, ACADL, ACADM, ACADS, ACADSB, ACADVL, ACAT1, ACAT2, ACHE, ACLY, ACOT1, ACOT11, ACOT12, ACOT13, ACOT2, ACOT4, ACOT6, ACOT7, ACOT8, ACOT9, ACOX1, ACOX2, ACOX3, ACOXL, ACP6, ACSBG1, ACSBG2, ACSF2, ACSF3, ACSL1, ACSL3, ACSL4, ACSL5, ACSL6, ACSM1, ACSM2A, ACSM2B, ACSM3, ACSM4, ACSM5, ACSS1, ACSS2, ACSS3, ACTG1, ACTR1A, ADAM30, ADIG, AGBL2, AGK, AGPAT1, AGPAT2, AGPAT3, AGPAT4, AGPAT5, AHCY, AIFM2, AKAP1, AKT3, ALB, ALDH3B2, ALDOA, ALG10, ALG5, ALG8, ALG9, ALOX15, ANKRD13D, ANXA1, ANXA11, ANXA2, ANXA2R, ANXA7, AP3M2, APAF1, APOA1, APOA2, APOA4, APOA5, APOB, APOBR, APOC1, APOC2, APOC3, APOC4, APOE, APOF, APOH, APOL1, APOM, APOO, APOOL, AQP7, ARF1, ARF4, ARF5, ARFGAP1, ARFGEF2, ARHGAP15, ARHGAP21, ARHGEF25, ARIH2, ARL1, ARL4D, ARL8A, ARMC5, ARPC3, ASB4, ASPDH, ATG2A, ATG2B, ATP5F1B, ATP5F1C, ATP6V0C, ATP6V1B2, ATP6V1F, ATPAF2, AUP1, AURKB, B3GNT2, B4GALT7, BAD, BAG2, BAG5, BAX, BCAN, BCAP31, BCAS4, BEND3, BRD2, BRD4, BRIX1, BSCL2, BUB1B, C1RL, C7, CACFD1, CALM1, CALR, CAPZA3, CARNS1, CASP14, CASP8, CASQ1, CAV1, CAV2, CCDC42, CCNQ, CCT3, CCT4, CDAN1, CDC27, CDC42, CDC73, CDK14, CDK5RAP3, CDK7, CDS1, CEBPA, CEL, CEP97, CETP, CFL1, CHEK1, CHKA, CHKB, CHP1, CHPT1, CIDEA, CIDEB, CIDEC, CIP2A, CKAP4, CLCC1, CLCF1, CLDN11, CLEC6A, CLPTM1L, CMTR1, COASY, COL3A1, COPA, COPS3, COPS5, COQ3, COX18, COX5A, COX5B, COX6A1, COX7C, CPSF1, CPT1A, CPT1B, CPT1C, CPTP, CRACR2A, CREBBP, CSNK1A1, CSTB, CTAGE1, CTDNEP1, CTDP1, CTDSPL2, CTNNBL1, CUL5, CYB5R3, CYCS, CYP19A1, CYP51A1, DAD1, DAGLA, DAGLB, DBNDD2, DCAF1, DCTN6, DDB1, DDX39B, DDX49, DDX60L, DECR1, DECR2, DEFB131A, DEPDC5, DGAT1, DGAT2, DGKA, DGKB, DGKD, DGKE, DGKG, DGKH, DGKI, DGKQ, DGKZ, DHCR7, DHDDS, DHPS, DHRS1, DHRS3, DLST, DMAC1, DNAJC22, DNAJC9, DOK4, DOLPP1, DPP3, DRD4, DSP, DUSP3, DUSP7, DYNLT5, EBLN1, ECH1, ECHDC1, ECHDC2, ECHDC3, ECHS1, ECI1, ECI2, EDEM3, EEA1, EEF1A1, EHD1, EHHADH, EIF2B1, EIF6, ELAVL1, ELMOD2, ELOB, ELOVL1, ELOVL2, ELOVL3, ELOVL4, ELOVL5, ELOVL6, ELOVL7, ELP1, ELP3, EMC3, ENTR1, EP300, EPHX4, EPS15, ETFA, ETFB, ETFDH, EXOC3, EXT1, F2RL1, FAAH, FABP1, FABP12, FABP2, FABP3, FABP4, FABP6, FABP7, FABP9, FADS1, FADS2, FADS3, FADS6, FAF2, FAM114A1, FAM177A1, FAR1, FAR2, FARS2, FARSA, FASN, FBXO16, FDFT1, FDPS, FDX1, FERMT2, FFAR1, FGF21, FIG4, FITM1, FITM2, FMO4, FNTB, FOLH1, FOXO1, FOXRED2, FRRS1, G0S2, GAL3ST3, GAPDH, GDF9, GDPD1, GGA3, GIMAP2, GIMAP7, GJB2, GK, GK2, GK5, GNG3, GNL3L, GPAA1, GPAT2, GPAT4, GPIHBP1, GPN2, GPR22, GPSM2, GPX6, GREB1L, GSPT1, GTF2F2, GTPBP6, H1-10, H2AC14, H2BC1, H3-7, H4C16, HACD2, HACD3, HADH, HARS2, HAUS4, HAUS8, HBG2, HCST, HDAC2, HIGD1C, HILPDA, HLCS, HMGCR, HMGCS1, HMGCS2, HP, HSD17B11, HSD17B12, HSD17B13, HSD17B4, HSD17B7, HSD3B7, HSDL1, HSP90AB1, HSPA14, HSPA4L, HSPA8, HTATIP2, ICOSLG, IL12RB2, IL17RA, IL23R, IL26, IL32, IL37, IL4R, ING2, INSIG2, INTS4, INTS6, INTS6L, INTS8, INTS9, IRAK1, IRF2BP2, JMJD4, JOSD2, JSRP1, JUP, KANSL1, KAT2B, KAT5, KATNA1, KATNAL2, KBTBD4, KCNA10, KCNK15, KDELR1, KDM2A, KIAA1328, KIF16B, KLHL25, KMT2D, KRT3, KRTAP13-3, LAS1L, LASP1, LCAT, LDAF1, LDHA, LDLR, LIG3, LIPA, LIPC, LIPE, LIPF, LIPG, LIPH, LIPI, LIPJ, LIPK, LIPM, LIPN, LMLN, LOXL1, LPCAT1, LPCAT2, LPCAT3, LPCAT4, LPIN1, LPIN2, LPIN3, LPL, LRFN3, LRFN4, LRRC19, LRRC28, LSM12, LSR, LSS, LYZ, MAD2L1, MAGEA4, MAGEC2, MAK16, MAP1B, MAPK1IP1L, MAPKAP1, MARS2, MASTL, MAT2A, MATN1, MBOAT1, MBOAT2, MBOAT4, MBOAT7, MBTPS1, MBTPS2, MCAT, MECR, MED1, MED17, METTL17, METTL21A, METTL9, MFAP1, MFN1, MFN2, MGLL, MICAL2, MIEF1, MIS12, MIX23, MLX, MLXIP, MLYCD, MMUT, MOB4, MOGAT1, MOGAT2, MOGAT3, MPC1, MPC2, MRPL39, MRPL52, MRPL58, MRPS11, MSL1, MSL2, MT1A, MTERF1, MTF1, MTPAP, MTTP, MVD, MVK, MYH1, MYL12A, NAA10, NAA15, NAA40, NAGS, NAPA, NBAS, NBPF15, NBPF3, NCBP1, NCEH1, NCKAP1, NDE1, NDN, NDST4, NDUFA6, NDUFAF7, NDUFB10, NDUFB6, NDUFC1, NDUFC2, NFATC2IP, NFKBID, NGB, NHP2, NLE1, NLRC5, NOA1, NOP58, NPC1, NPC1L1, NPC2, NPIPA7, NPIPA8, NPIPB3, NRAS, NSDHL, NSUN4, NUP153, NUP155, NUP88, NUS1, OARD1, OLAH, OLFML3, OPA1, OR13C2, OR4A47, OR51F1, OSBP2, OSBPL5, OSBPL9, OXA1L, OXR1, OXSM, PARD3, PARD6B, PARVG, PC, PCCA, PCCB, PCDH17, PCDHA1, PCTP, PCYT1A, PCYT1B, PCYT2, PDK2, PDSS2, PECR, PEX13, PGAP3, PHB2, PIP5KL1, PITPNB, PKMYT1, PLA1A, PLA2G10, PLA2G12A, PLA2G12B, PLA2G15, PLA2G1B, PLA2G2A, PLA2G2C, PLA2G2D, PLA2G2E, PLA2G2F, PLA2G3, PLA2G4A, PLA2G4B, PLA2G4C, PLA2G4D, PLA2G4E, PLA2G4F, PLA2G5, PLA2G6, PLA2G7, PLAAT3, PLB1, PLCB1, PLCB2, PLCB3, PLCB4, PLCD1, PLCD3, PLCD4, PLCE1, PLCG1, PLCG2, PLCH1, PLCH2, PLCL1, PLCL2, PLCXD1, PLCXD2, PLCXD3, PLCZ1, PLD1, PLD2, PLD3, PLD4, PLD5, PLD6, PLIN1, PLIN2, PLIN3, PLIN4, PLIN5, PLK4, PLPPR5, PLTP, PMM2, PNLIPRP1, PNLIPRP2, PNLIPRP3, PNO1, PNPLA1, PNPLA2, PNPLA3, PNPLA5, PNPLA7, PNPLA8, POLE2, POLG2, POLR1A, POLR1B, POLR1G, POLR2F, POLR2L, POLR3C, POP4, PPARA, PPARD, PPARG, PPID, PPIH, PPIL2, PPP6C, PPWD1, PRDM10, PRDX1, PRDX2, PRKCI, PRKDC, PROK2, PROKR2, PRPF19, PRR11, PRR14, PRR16, PSMA1, PSMA5, PSMA7, PSMB3, PSMB4, PSMB5, PSMC3IP, PSMC6, PSMD12, PSMD4, PSMD6, PSMD9, PTEN, PTGFRN, PTGS2, PTK6, PTPA, PTPN23, PWP2, RAB10, RAB11A, RAB11B, RAB12, RAB13, RAB14, RAB15, RAB18, RAB1A, RAB1B, RAB21, RAB27A, RAB2A, RAB2B, RAB32, RAB33B, RAB34, RAB39A, RAB3B, RAB3D, RAB3GAP1, RAB3GAP2, RAB43, RAB5A, RAB5B, RAB5C, RAB6A, RAB6B, RAB7A, RAB8A, RAB8B, RABL3, RAD23B, RALA, RAP1B, RAP1GAP2, RAP2C, RASGRP3, RBBP6, RBM39, RBM45, RBP1, RCC1, RDH10, RDH11, REPIN1, RHOA, RHOG, RHOJ, RICTOR, RIGI, RNF103, RNF217, RNF222, RPA2, RPL11, RPL15, RPL17, RPL18, RPL18A, RPL23A, RPL3, RPL31, RPL35, RPL35A, RPL37, RPL6, RPL8, RPL9, RPLP0, RPLP1, RPLP2, RPS13, RPS14, RPS25, RPS9, RPTOR, RRAD, RSAD2, RSL24D1, RTCB, SAMD9L, SBSPON, SC5D, SCAP, SCCPDH, SCD, SCD5, SCP2, SDR16C5, SEC13, SEC22A, SELENOK, SELENOW, SERINC3, SET, SETD1A, SEZ6L2, SFN, SFPQ, SGF29, SGSM2, SH2D1A, SH3BGRL3, SHROOM1, SIGMAR1, SKP2, SLC16A13, SLC17A5, SLC22A15, SLC22A5, SLC22A9, SLC25A5, SLC27A1, SLC27A2, SLC27A3, SLC27A4, SLC27A5, SLC27A6, SLC30A9, SLC35B1, SLC38A11, SLC39A7, SLC39A9, SLC44A3, SLC4A8, SLC6A9, SLCO2A1, SLX4IP, SMU1, SNAP23, SNAP29, SNU13, SNX14, SOAT1, SOAT2, SOBP, SOCS2, SOX9, SP110, SPAG7, SPART, SPAST, SPC24, SPNS1, SPP2, SPRR3, SQLE, SQSTM1, SREBF1, SRI, SRP72, SRSF7, SSB, SSTR4, STAM, STAP1, STAR, STARD10, STARD13, STARD3, STARD4, STARD5, STARD6, STARD7, STARD8, STARD9, STK38L, STX1A, STXBP3, SUPT16H, SUPT20H, SVOP, SYCP1, SYPL1, TACC1, TADA1, TAF1, TAF2, TAGLN2, TAS2R4, TBC1D15, TBC1D25, TBC1D5, TBCEL, TCP10L, TECR, TECRL, TF, THOC6, THSD7A, TIFA, TIMM23, TIMM8B, TJP2, TLCD4, TM7SF2, TMED10, TMED9, TMEM114, TMEM14B, TMEM164, TMEM259, TMEM39A, TMT1A, TMT1B, TMTC2, TNXB, TOMM22, TOMM7, TOPBP1, TPCN1, TPCN2, TPPP3, TPT1, TPX2, TRAF3IP3, TRAF6, TRAM1L1, TRAPPC3, TRAPPC8, TRIM17, TRIM21, TRIM49, TRIM73, TRIM74, TRIP12, TSC2, TSNARE1, TSPAN1, TSPAN7, TTF1, TTPAL, TUBA1B, TUBA1C, TUBB, TUBB4B, TUBG1, TXN, TXNDC16, TXNRD3, U2AF1, UBA1, UBA52, UBA6, UBAC2, UBALD2, UBE2B, UBE2D1, UBE2E1, UBE2G2, UBE2J2, UBE2L6, UBE2V1, UBL4B, UBL5, UBR2, UBR4, UBXN4, UGT1A8, UGT2B11, UGT3A1, UNC93B1, UQCRB, UQCRQ, USP13, USP15, USP31, USP33, USP8, UTP15, UXT, VANGL2, VARS1, VAT1, VAT1L, VCP, VEZT, VIM, VPS11, VPS13C, VPS25, VPS54, VWA2, WAPL, WASHC3, WBP11, WDR43, WDR74, WDR75, WDR82, WIPI2, WWOX, XBP1, XPNPEP3, YAP1, YKT6, YWHAQ, YWHAZ, ZC3HAV1, ZC3HAV1L, ZDHHC13, ZFYVE1, ZMYND19, ZNHIT1, ZW10

Column: media-2.xlsx-1_Genes-GeneID
Genes (1147): AAAS, AAMP, AARS1, AARS2, AASDHPPT, ABCA10, ABCB7, ABCD3, ABCE1, ABHD16A, ABHD17B, ABHD5, ACAD9, ACADM, ACADS, ACAT1, ACAT2, ACER1, ACLY, ACP6, ACSL1, ACSL3, ACSL4, ACSL5, ACSL6, ACTB, ACTG1, ADAM30, ADRM1, AFG2A, AFG3L2, AGBL2, AGPAT1, AGPAT2, AHCY, AIFM2, AIP, AIRIM, AK4, AK6, AKT2, AKT3, ALB, ALDH3B1, ALDH3B2, ALDOA, ALG10B, ALG11, ALG2, ALG3, ALG5, ALG6, ALG8, ALG9, ALOX15, AMY1B, ANAPC10, ANKRD13D, ANKRD52, ANXA1, ANXA2, ANXA7, AP2S1, APAF1, API5, APOC2, APOE, APOOL, ARCN1, ARF4, ARF5, ARFGAP1, ARHGAP15, ARHGAP21, ARHGEF25, ARL1, ARL4D, ARL8A, ARMC5, ASB4, ASPDH, ATE1, ATG2A, ATG2B, ATL3, ATP1A1, ATP23, ATP2A2, ATP2C1, ATP5F1A, ATP5F1B, ATP5F1C, ATP5F1D, ATP5ME, ATP5MG, ATP5PB, ATP5PD, ATP5PO, ATP6AP1, ATP6V0A1, ATP6V0B, ATP6V1E1, ATP6V1F, ATP6V1G1, ATPAF2, ATR, AUP1, AZGP1, B3GNT2, B4GALT7, BAD, BAG2, BAG3, BAMBI, BAP1, BARD1, BAX, BCAP31, BCAS4, BCL2L14, BIRC5, BLMH, BPNT1, BRAT1, BSCL2, C18orf32, C1GALT1C1, C1RL, C7, CABP2, CABP4, CACFD1, CALM1, CALR, CARM1, CARNS1, CASP14, CASP8, CAV1, CAV2, CAVIN1, CCDC28B, CCDC42, CCND1, CCS, CCT2, CCT4, CCT5, CD36, CD8B, CDC20, CDC25A, CDC27, CDCA8, CDIPT, CDK1, CEBPA, CENPM, CEPT1, CFAP276, CFL1, CHERP, CHGA, CHKA, CHMP4B, CHMP4C, CHP1, CHST1, CIAO1, CIAPIN1, CIDEA, CIDEB, CIDEC, CIP2A, CKAP4, CLCC1, CLEC6A, CLPTM1L, CNOT4, COA3, COA5, COA7, COL3A1, COPG1, COPS2, COPS3, COPS4, COPS5, COPS6, COQ3, COQ4, COX10, COX11, COX15, COX17, COX18, COX20, COX4I1, COX5A, COX5B, COX6A1, COX6B1, COX6C, COX7B, COX7C, COX8A, COXFA4, CPTP, CRACR2A, CREBBP, CS, CSE1L, CSK, CSNK1A1, CSTB, CTAGE1, CTDNEP1, CTPS1, CUL1, CUL5, CXXC1, CYB5R3, CYC1, CYCS, CYP19A1, CYP3A5, CYP51A1, DAD1, DAGLA, DAO, DBR1, DBT, DCAF1, DCAF12, DCAF13, DCAF7, DCLRE1B, DCP2, DCPS, DDI2, DDX10, DDX39B, DDX5, DDX6, DEFB115, DEFB123, DEPDC5, DERL1, DERL2, DGAT1, DGAT2, DGKZ, DHDDS, DHPS, DHRS1, DHRS3, DHX36, DIS3, DLAT, DLD, DLST, DMAC1, DNASE2B, DNM1L, DOHH, DOK4, DOLPP1, DPAGT1, DPH2, DPH3, DPP3, DR1, DRAM2, DRAP1, DSP, DTYMK, DUSP3, EARS2, ECSIT, EDEM2, EDEM3, EEA1, EEF1A1, EFCAB14, EGLN1, EHD1, EIF2S3, EIF3A, EIF4G1, EIF6, EIPR1, ELAVL1, ELMOD2, ELOC, ELP5, ELP6, EMC1, EMC3, EMC7, EP300, EPHX4, EPS15, ERH, EXT1, F2RL1, FAAH, FABP12, FABP4, FABP5, FABP7, FAF2, FAM114A1, FAM177A1, FAR1, FASN, FAU, FBXL2, FBXO16, FBXW11, FBXW7, FBXW9, FDFT1, FDX1, FDXR, FERMT2, FGF21, FITM1, FITM2, FLVCR1, FOLH1, FOXA3, FRRS1, FRS2, FXN, G0S2, G3BP1, GAL3ST3, GAL3ST4, GALNT12, GAPDH, GATB, GCC1, GCSH, GDF5, GFER, GFPT1, GIMAP2, GIMAP7, GINS3, GLMN, GMEB1, GNB1L, GNG3, GNPTAB, GOLGA7, GPAA1, GPAT3, GPAT4, GPN2, GPN3, GPR152, GPR61, GPX4, GPX6, GREB1L, GRK2, GRPEL1, GTPBP10, GTPBP6, GTPBP8, H1-10, H2BC1, H4C16, HACD2, HACD3, HAMP, HCST, HDAC2, HDAC3, HEMK2, HIC2, HILPDA, HK2, HMGCR, HMGCS1, HMGCS2, HNF1A, HNF4A, HNRNPM, HP, HSD17B10, HSD17B11, HSD17B12, HSD17B7, HSDL1, HSP90AB1, HSPA14, HSPA5, HSPA8, HSPA9, HSPE1, HTATIP2, HTD2, HUS1, HYI, HYOU1, HYPK, IBA57, ICOSLG, IL12RB2, IL17B, IL17RA, IL23R, IL26, IL32, IL37, IL4R, ILF2, ILF3, IMPDH2, INPP5K, INSIG1, INSIG2, INTS10, INTS14, INTS15, IPO11, IRAK1, IRF2BP2, IRS1, ITCH, JMJD4, JOSD2, JUP, KANSL1, KANSL3, KAT2A, KAT2B, KAT8, KATNA1, KATNAL2, KCMF1, KCNA10, KCNK15, KCTD10, KIF16B, KLB, KLC2, KLHL18, KLHL2, KMT2D, KPNA2, LAGE3, LAMTOR1, LAMTOR2, LAMTOR3, LAMTOR4, LAMTOR5, LAS1L, LASP1, LCN2, LDAF1, LDAH, LDHA, LDLR, LETM1, LIAS, LIG3, LIPA, LIPE, LIPT1, LIPT2, LMLN, LONP1, LOXL1, LPCAT1, LPCAT2, LPIN2, LRBA, LRFN3, LRFN4, LRPPRC, LRR1, LRRC19, LSM12, LSM3, LSS, LTO1, LUC7L3, LYZ, LYZL4, M6PR, MAD2L1, MAGEA4, MAGEC2, MAIP1, MANEAL, MAPK1IP1L, MAPKAP1, MARCHF6, MAT2A, MAU2, MBD3L3, MBOAT2, MBTPS1, MBTPS2, MCAT, MCMBP, MECR, MED12, MED16, MED19, METAP1, METTL1, METTL16, METTL9, MFAP1, MFN1, MFN2, MGLL, MICAL2, MICOS10, MICOS13, MIPEP, MIS12, MLX, MMP14, MON2, MORC2, MPC1, MPC2, MRE11, MRPL37, MRPL38, MRPL39, MRPL4, MRPL43, MRPL47, MRPL52, MRPL53, MRPL54, MRPS16, MRPS2, MRPS26, MRPS27, MRPS33, MRPS34, MRPS6, MSL2, MTBP, MTF1, MTG2, MTNAP1, MTO1, MTOR, MTRFR, MVD, MVK, MYEOV, MYLIP, MYO9B, NAA10, NAA15, NAA25, NAA30, NAA35, NAA38, NAGPA, NAGS, NANP, NASP, NBAS, NBPF3, NCEH1, NCOA6, NCOR1, NDE1, NDN, NDOR1, NDST4, NDUFA1, NDUFA10, NDUFA13, NDUFA2, NDUFA6, NDUFA8, NDUFAB1, NDUFAF1, NDUFAF3, NDUFAF6, NDUFAF7, NDUFB1, NDUFB10, NDUFB11, NDUFB4, NDUFB5, NDUFB6, NDUFB7, NDUFB9, NDUFC1, NDUFC2, NDUFS1, NDUFS2, NDUFS3, NDUFS5, NDUFS6, NDUFS7, NDUFS8, NDUFV1, NDUFV2, NEDD8, NELFB, NELFCD, NEMF, NFKBID, NFU1, NFYB, NGB, NGLY1, NLE1, NLRC5, NME6, NOA1, NOC3L, NOC4L, NPC1, NPC2, NPEPPS, NPIPA9, NPLOC4, NR2C2AP, NR6A1, NRAS, NRF1, NSDHL, NSUN4, NUBP1, NUBP2, NUBPL, NUDCD3, NUS1, NUTF2, OGT, OLFML3, OPA1, OPA3, OR4A47, OR7G2, OSBP, OSBPL11, OSBPL9, OSGEP, OXR1, OXSM, P4HTM, PA2G4, PABPC1, PAFAH1B1, PARD3, PARD6B, PARK7, PARS2, PARVG, PC, PCDH17, PCDHA1, PCYOX1, PCYT1A, PCYT1B, PCYT2, PDCD2, PDCD7, PDHA1, PDHB, PDK2, PDPK1, PDSS1, PEX13, PGAP3, PGGT1B, PGM3, PHB1, PHB2, PHF13, PHF23, PHF8, PIP5KL1, PITPNB, PITPNM1, PKM, PKMYT1, PLAAT2, PLIN1, PLIN2, PLIN3, PLIN4, PLIN5, PLPPR5, PMM2, PMPCB, PNISR, PNPLA2, PNPLA3, POLG2, POLR2H, POMP, PPA2, PPIA, PPIAL4G, PPID, PPIH, PPP1CA, PPP1R12A, PPP1R8, PRDX1, PRDX2, PRKCI, PRKDC, PRMT5, PROK2, PROKR2, PRORP, PRPF19, PRPF40A, PRPS1, PRR11, PRR14, PRR16, PSAP, PSMA1, PSMA2, PSMA3, PSMA5, PSMA7, PSMB1, PSMB2, PSMB5, PSMB6, PSMC1, PSMC2, PSMC3, PSMC3IP, PSMC4, PSMC5, PSMC6, PSMD1, PSMD11, PSMD12, PSMD13, PSMD2, PSMD3, PSMD6, PSMD8, PSMD9, PSME3, PSMG1, PSMG3, PSTK, PTCD3, PTCH2, PTEN, PTGFRN, PTGS2, PTK6, PTPA, PTPMT1, PTPN23, QRSL1, RAB10, RAB11A, RAB11B, RAB12, RAB13, RAB14, RAB15, RAB18, RAB1A, RAB1B, RAB21, RAB27A, RAB2A, RAB2B, RAB32, RAB33B, RAB34, RAB39A, RAB3A, RAB3B, RAB3D, RAB3GAP1, RAB3GAP2, RAB42, RAB43, RAB5A, RAB5B, RAB5C, RAB6A, RAB6B, RAB6C, RAB7A, RAB8A, RAB8B, RAC1, RACK1, RAD21, RALA, RAP1B, RAP1GAP2, RBM45, RCE1, RCL1, RDH10, RDH11, RER1, REXO2, RHOA, RHOD, RHOG, RHOJ, RIGI, RMC1, RNASEH1, RNF103, RNF113A, RNF122, RNF123, RNF139, RNF2, RNF217, RNF40, RPL23A, RPL34, RPL35, RPL38, RPL7, RPN2, RPS27A, RPS5, RPTOR, RRAD, RRAGA, RSAD2, RSRC2, SAE1, SAMD9L, SARS1, SARS2, SBSPON, SC5D, SCAP, SCCPDH, SCD, SCFD1, SCO1, SDHB, SDHD, SEC61G, SELENOK, SELENOW, SERINC3, SETD1B, SETD5, SF3A2, SF3A3, SFN, SGF29, SGSM2, SH2B2, SH2D1A, SH3GLB2, SHMT2, SIGMAR1, SKP2, SLC16A13, SLC17A5, SLC22A15, SLC22A9, SLC25A1, SLC25A19, SLC25A26, SLC25A28, SLC25A3, SLC25A33, SLC25A46, SLC25A5, SLC25A51, SLC25A52, SLC27A4, SLC2A1, SLC30A1, SLC30A9, SLC33A1, SLC35A2, SLC35B2, SLC39A3, SLC39A7, SLC39A9, SLC3A2, SLC44A3, SLC6A9, SMC2, SMG6, SMPD1, SNAP29, SNRNP200, SOAT1, SOBP, SOD1, SOD3, SP110, SPART, SPNS1, SPOP, SPOUT1, SPRR3, SPTBN2, SPTLC2, SQLE, SQSTM1, SREBF1, SREBF2, SRI, SRP14, SRRD, SRSF10, SRSF3, SSR3, SSR4, SSTR4, STAM, STARD13, STARD7, STK11, STX5, STXBP3, SUPT16H, SUPT20H, SUPV3L1, SYCP1, SYPL2, SYS1, SYT12, SYVN1, TACC1, TADA1, TADA2B, TAF1, TAF2, TAF3, TAF5L, TAF8, TAGLN2, TANGO2, TANGO6, TARS2, TAS2R4, TBC1D15, TBC1D25, TBC1D5, TBCD, TBCEL, TBX10, TCP1, TECR, TECRL, TEFM, TELO2, TF, TFAM, THAP12, THG1L, THOC6, THSD7A, TIFA, TIMM10, TIMM29, TIMM8B, TIMMDC1, TJP2, TLCD4, TLDC2, TM6SF2, TMED10, TMEM114, TMEM126B, TMEM132A, TMEM139, TMEM14B, TMEM151A, TMEM164, TMEM165, TMEM208, TMEM259, TMEM263, TMEM41B, TMPRSS11A, TMSB15B, TMT1A, TMT1B, TNPO3, TOE1, TOMM20, TOMM22, TOMM40, TOMM70, TOP1, TOP6BL, TP53RK, TPI1, TRAF6, TRAIP, TRAM1L1, TRAPPC1, TRAPPC11, TRAPPC3, TRIB1, TRIM17, TRIM49, TRIM73, TRIM74, TRIR, TRIT1, TRMT10C, TRNAU1AP, TRRAP, TSC1, TSC2, TSFM, TSG101, TTI1, TTPAL, TUBA1B, TUBA1C, TUBB, TUBB4B, TUBD1, TUBG1, TUBGCP3, TUFM, TXN, TXN2, TXNDC16, TXNRD3, UBA1, UBA2, UBA5, UBA52, UBA6, UBAC2, UBALD2, UBE2B, UBE2E1, UBE2G2, UBE2I, UBE2J1, UBE2J2, UBE2L6, UBE2M, UBE2V1, UBE3C, UBL4B, UBL5, UBR2, UBR3, UBR4, UBTF, UBXN2B, UBXN4, UFD1, UGCG, UGT2B11, UGT3A1, UNC93B1, UQCC3, UQCR10, UQCRB, UQCRC1, UQCRFS1, UQCRH, UQCRQ, URI1, USE1, USH1G, USP13, USP15, USP17L19, USP22, USP31, USP33, USP39, USP5, USP7, USP8, VAT1, VCP, VEZT, VIM, VIRMA, VMA12, VMA22, VMP1, VPS11, VPS13C, VPS16, VPS18, VPS28, VPS29, VPS35, VPS39, VPS41, VPS45, VPS52, VPS54, WAPL, WARS2, WASL, WDR18, WDR43, WDR77, WDR82, WDR83, WWOX, XBP1, XDH, XPNPEP3, XPO1, XPOT, XRN1, YAP1, YARS2, YBEY, YIF1A, YJU2B, YKT6, YRDC, YWHAQ, YWHAZ, ZBTB17, ZC3HAV1, ZC3HC1, ZDHHC13, ZDHHC5, ZNG1F, ZNHIT1, ZNHIT2, ZPR1, ZW10
